Paper: PMC9934786
Source: Rummagene, which extracts columns of genes from supplementary tables. Genes are given as human symbols even where the study used another organism, and not in the table's order.

Column: nihpp-2023.02.06.23285383v1.pdf-0-Unnamed_0
Genes (12): ABCA7, APOE, GRN, KCTD17, MAPT, PAH, PRNP, PSEN1, PSEN2, SCN5A, SORL1, TSC2
